Paper: PMC10148105
Gene lists read by software from the paper's tables and supplementary files (Rummagene). Names were converted to human gene symbols, whatever the organism studied; row order is not kept.

Column: main.nxml--States; main.nxml--Criteria
Caption: were analyzed, and BWM was again applied to obtain the alternative normalized decision matrix (**Table 8**)  Alternative normalized decision matrixC1C2C3C4C5C6C7C8C9
Genes (7): C2 C3 C4A C5 C6 C7 C9
